Paper: PMC12216506
Source: Rummagene, which extracts columns of genes from supplementary tables. Genes are given as human symbols even where the study used another organism, and not in the table's order.

Column: CAM4-14-e71008-s007.xls-Table_S2_Marker-gene
Genes (385): PFDN4, PRAME, MEIS1, RUNDC3A, DUSP3, SCG3, DUSP8, ALCAM, SFSWAP, PRKCA, KIF1A, SV2A, PKIA, PRPH, NSF, H4C3, ANK2, PNMA8A, VAT1, RGS5, ENO2, FAR1, TSPAN7, MAB21L2, WSB2, FSCN1, TNRC6C, HECTD4, SCRN1, MAB21L1, KLC1, SPAG9, ONECUT2, EBF1, ATXN2, RAP1GAP2, HRAS, PHB1, TSPYL4, TMX4, MAPT, CHGB, NPEPPS, DPYSL5, DDX42, STXBP1, ACTL6B, COX8A, ELAVL4, SORBS2, PHOX2A, OTUB1, ATCAY, TIMP2, SMARCA4, SEZ6L, YWHAG, DTNA, NSG1, MED13, SSBP3, PPP2R5E, KIF5C, RGS4, ATAT1, VPS33A, CENPV, KRT19, MAOA, DOCK4, PTPRN2, MSANTD3, SLC6A2, C14orf132, SPOCK1, HNRNPUL2, CAMSAP1, GSE1, RTN3, FAM171B, UNK, ZKSCAN1, SNF8, SNAP25, FKBP4, GABRB3, GDAP1, NBEA, CBX1, KIAA0408, SYT4, NOVA2, FAM222A, INA, BEX1, TUBB2A, NT5C3B, STMN1, SYT1, SCN9A, DOC2B, VAT1L, COX11, GAP43, TCAF1, NELL2, CDH2, PEG10, MTMR4, MYEF2, SHD, COX7A2, TXNL1, RNF150, UCHL1, NSG2, EEF1A2, VSNL1, CLDN12, DPYSL3, YWHAE, RUNX1T1, SEC11C, HDAC2, ATP6V0E2, BEX2, SRRM4, BPTF, HACD3, NNAT, DCAF7, BNIP3, SNAP91, NOL4, MYCN, RIMBP2, CLTC, NDRG4, C1QL1, VEZF1, PRUNE2, SYTL4, KIF5A, TLK2, PCSK1N, ZFHX4, SRP68, CAMTA1, ABI2, PSMD12, ATP5PD, PRKAR1A, RPL38, TUBB2B, KMT2C, HIPK2, LRRC4B, NOP56, KIDINS220, QDPR, NDUFA5, HSBP1, NDUFB9, NRP2, TANC2, MLLT11, CXADR, RBFOX2, MCC, CDK6, ATP9A, CKB, CRMP1, ATP1B1, CDC42EP4, JPT1, NME2, JPH4, TUBA1A, MT-ND4, ACTG1, CNTN1, TTL, NRCAM, KAT7, GAPDH, RUFY3, APLP1, PAK3, CNGB1, NCAM1, ELAVL2, FAIM2, SEZ6L2, MMD, ENPP2, SUMO2, DGKE, SYT11, YWHAQ, DPYSL2, FNBP1L, MT-ND2, GDI1, DPP6, VGF, CAMK2N1, MRFAP1L1, SLC4A8, TPGS2, GNB2, FGF13, ZNF664, CELF4, PRDX2, GDAP1L1, ASNS, KMT5B, ATP6V0A1, CADM1, MSI2, VSTM2A, ISL1, SET, DCX, NRXN2, ENAH, EML5, CD24, FRRS1L, USP22, TMSB15A, ATP5F1B, CLIP3, GPATCH8, BEX3, NT5DC2, ATP5MC3, ATP5F1A, ATXN7L3B, ZFHX3, LUC7L3, NOL4L, ELAVL3, EIF2B1, CELF5, STMN4, ADNP, CDH4, MIB1, BASP1, COX6A1, KPNB1, SGIP1, RGMB, PPM1D, GATA3, TMEM130, TWIST1, KCNQ2, TRIM2, SETBP1, GNG3, EFNA5, CHRNA3, HMGB2, DYNLL2, TCF25, ZC3H14, COPS6, SCN3B, ADGRL1, FADS1, AUTS2, LRRN3, ZMIZ1, PRKAR2B, PTGES3, RAB6B, SRSF9, MARCKSL1, MAPK8IP1, RTN1, FXYD6, SSTR2, DBH, PNMA1, MDK, CBX5, FBXL16, TUB, NEFM, NPY, IGF2BP1, KIF21A, NSD2, PLD3, MT-ND4L, CCND1, GNAS, SKA2, MAPRE2, CHGA, SMAD4, PEBP1, GATA2, SMARCE1, MZT2B, RNF157, NTRK3, STMN2, H1-0, KLF7, SNRPD1, TCEAL7, TTC9B, PNMA2, MAP6, AKR1B1, MAP1B, DCTN2, STRAP, KIAA1549, NME1, ACVR2B, RAN, GPRASP2, GLCCI1, FKBP3, MEX3A, FOXK2, NGRN, SLC2A11, PCLO, INSM2, KLHDC10, DHX40, HAND1, CDR2L, ZNF804A, TBX2, CCDC88A, HNRNPA0, POU2F2, EPB41L1, TUSC3, FARP1, HAND2, KIF3A, MBTD1, CACNG4, NREP, CYB561, SYT7, ARK2C, GNAO1, SYP, TMOD1, TH, SBK1, UBE2O, MCM7, ZNF704, H3-3B, SOX11, PHOX2B, KIF3C, RBMS3, ADD2, SF3B2, SCG2, HSP90AA1, PEG3, MAP2, PFN2, UQCRQ, TMEM178B, CADPS, SBNO1, CNTNAP2, STMP1, ACLY, NARS1, ATP1A3, STMN3
